Paper: PMC8261657
Gene lists read by software from the paper's tables and supplementary files (Rummagene). Names were converted to human gene symbols, whatever the organism studied; row order is not kept.

Column: mmc2.xlsx-236_LobTN_TableS6-Gene_mutated
Caption: Multimedia component 2
Genes (478): ABL1 ABRAXAS1 ACVR1 ACVR2A ACVRL1 ADGRA2 AFDN AFF2 AGMO AGTR2 AHNAK AHNAK2 AKAP9 AKT1 AKT2 AKT3 ALK ALOX12B AMER1 ANKRD11 APC AR ARAF ARID1A ARID1B ARID2 ARID5B ASXL1 ASXL2 ATM ATR ATRX AURKA AXIN1 AXIN2 AXL BAP1 BARD1 BBC3 BCAS3 BCL2L11 BCL6 BCOR BIRC3 BIRC6 BLM BMPR1A BRAF BRCA1 BRCA2 BRD4 BRIP1 BTK CACNA2D3 CALR CARD11 CASP8 CBFB CBL CCND1 CCND2 CCND3 CD274 CD79A CD79B CDC73 CDH1 CDK12 CDK4 CDK8 CDKN1A CDKN1B CDKN2A CEBPA CHD1 CHEK2 CIC CLK3 COL12A1 COL22A1 COL6A3 COP1 CREBBP CSDE1 CSF1R CTCF CTNNA1 CTNNA3 CTNNB1 CUL3 CXCR4 DAXX DCAF4L2 DDR2 DDX11 DDX3X DICER1 DIS3 DNAH11 DNAH2 DNAH5 DNAJB1 DNMT1 DNMT3A DNMT3B DOT1L DTWD2 E2F3 EGFR EIF4A2 EP300 EP400 EPAS1 EPCAM EPHA3 EPHA5 EPHA7 EPHB1 ERBB2 ERBB3 ERBB4 ERCC2 ERCC3 ERCC4 ERCC5 ERG ESR1 ETV1 ETV6 EZH2 FAM20C FANCA FANCC FANCD2 FANCE FAT1 FBXO11 FBXW7 FGF3 FGFR1 FGFR2 FGFR3 FGFR4 FLCN FLT1 FLT3 FLT4 FOXA1 FOXL2 FOXO1 FOXO3 FOXP1 FRMD3 FUBP1 FYN GATA1 GATA2 GATA3 GH1 GLDC GLI1 GNAQ GNAS GPR32 GPS2 GRIN2A GSK3B H1-2 H2BC5 H3-3B H3-5 H3C1 H3C11 H3C12 H3C2 H3C3 H3C7 H3C8 HDAC9 HERC2 HGF HNF1A HOXB13 HRAS ICOSLG ID3 IDH1 IDH2 IFNGR1 IGF1R IKBKE IKZF1 IL7R INPP4A INPP4B INPPL1 INSR IRF4 IRS1 IRS2 JAK1 JAK2 JAK3 JUN KDM3A KDM5A KDM5C KDM6A KDR KEAP1 KIT KLF4 KLRG1 KMT2A KMT2B KMT2C KMT2D KRAS L1CAM LAMA2 LAMB3 LARGE1 LATS1 LATS2 LDLRAP1 LIFR LIPI LMO1 MAGEA8 MALT1 MAP2K1 MAP2K2 MAP2K4 MAP2K7 MAP3K1 MAP3K10 MAP3K11 MAP3K12 MAP3K13 MAP3K9 MAPK1 MAPK3 MAPK7 MAX MBL2 MCL1 MDC1 MDM4 MED12 MED12L MED13 MEN1 MET MGA MITF MLH1 MPL MSH2 MSH3 MSH6 MST1R MTOR MUC16 MYC MYCL MYCN MYD88 MYH9 MYO1A MYO3A MYO5B MYOD1 NBN NCOA3 NCOR1 NCOR2 NDFIP1 NEGR1 NEK1 NF1 NF2 NFE2L2 NFKBIA NKX3-1 NOTCH1 NOTCH2 NOTCH3 NOTCH4 NPM1 NPNT NR3C1 NRAS NRG3 NSD1 NT5E NTRK1 NTRK2 NTRK3 NUP93 OR6A2 PAK1 PAK5 PALB2 PALLD PARP1 PAX5 PBRM1 PDE4DIP PDGFRA PDGFRB PDPK1 PGR PIK3C2G PIK3C3 PIK3CA PIK3CB PIK3CD PIK3CG PIK3R1 PIK3R2 PIK3R3 PIM1 PLCG2 PLK2 PMS1 PMS2 PNRC1 POLD1 POLE PPM1D PPP2CB PPP2R1A PPP2R2A PPP4R2 PPP6C PRDM1 PRDM14 PREX2 PRG4 PRKACG PRKAR1A PRKCE PRKCQ PRKCZ PRKG1 PRR16 PTCH1 PTCH2 PTEN PTPN22 PTPRD PTPRM PTPRS PTPRT RAC1 RAD21 RAD50 RAD51 RAD51C RAD51D RAD52 RAD54L RAF1 RARA RASA1 RASGEF1B RB1 RBM10 RECQL4 REL RET RHEB RHOA RICTOR RIT1 RNF43 ROBO1 ROS1 RPGR RPS6KA4 RPTOR RRAS2 RUNX1 RYBP RYR2 SBNO1 SDHB SDHC SETD1A SETD2 SETDB1 SF3B1 SGCD SH2B3 SH2D1A SHANK2 SHQ1 SIK1 SIK2 SLX4 SMAD2 SMAD3 SMAD4 SMARCA4 SMARCB1 SMARCC1 SMARCC2 SMARCD1 SMO SOCS1 SOS1 SOX10 SOX17 SOX2 SOX9 SPACA1 SPEN SPOP SPRED1 SRC SRSF2 STAB2 STAG2 STAT3 STAT5A STAT5B STK11 STK40 STMN2 SUFU SUZ12 SYK SYNE1 TAF1 TAF4B TAP1 TAP2 TBX22 TBX3 TCF7L2 TENT5C TERT TET1 TET2 TG TGFBR1 TGFBR2 THADA THSD7A TMEM127 TMPRSS2 TNFAIP3 TOP1 TP53 TP53BP1 TP63 TRAF2 TRAF7 TSC1 TSC2 TSHR TTYH1 U2AF1 UBR5 UPF1 USH2A USP28 USP9X UTRN WT1 XIAP XPC XPO1 YAP1 YES1 ZFHX3 ZFP36L1 ZRSR2
